Paper: PMC4488844
Source: Rummagene, which extracts columns of genes from supplementary tables. Genes are given as human symbols even where the study used another organism, and not in the table's order.

Column: pone.0130329.s008.docx-0-Gene
Caption: de novo, five recessive (two homozygous and three compound heterozygous) and seventy-three dominant mutations (**S3 Table**)  Potential pathogenic mutations detected in 23 of the 35 families.† AR: autosomal recessive (HMZ = homozygous, CHTZ = compound heterozygous), AD: autosomal dominant. Bold: LQTS-susceptibility genes.(DOCX)  Click here for additional data file
Genes (87): YME1L1 POLRMT PRSS12 CD276 USP19 ANKRD31 TCTN3 ZNF174 SDC1 WDR25 ATL3 KIF11 SHANK3 TRHDE ARVCF LRRC8E HKDC1 REM1 GPATCH2 ABCF1 PKD1L2 STK32B NLRP13 SYK KCNQ1 PI4KA SNAPC4 LRTM3 NET1 SLC2A5 RALGAPA1 PZP WDR26 MYLK4 ZNF862 CELSR1 SNAPC5 UBR4 SIRT6 TDRD6 DNA2 ERAP1 SIDT1 BAIAP3 UBR7 HNRNPM ZNF341 PTOV1 SND1 NRIP1 CTRL GUF1 MDN1 MKI67 LRBA FSIP2 RYR2 UBR5 TNFRSF6B TLNRD1 CAV3 VSX1 KIF21B KCNE1 NR5A2 ARL13B RIMS1 TRMU FGF2 HK3 ELMOD2 PIK3CG MYBPHL NLRX1 ARHGAP22 PLCB4 INTS8 PROKR1 CIT WWC2 SLC6A17 AKAP8 TGFBRAP1 UPP1 DIP2A TOP2A PRSS57
